Paper: PMC11436358
Source: Rummagene, which extracts columns of genes from supplementary tables. Genes are given as human symbols even where the study used another organism, and not in the table's order.

Column: 41375_2024_2373_MOESM2_ESM.xlsx-CO480_designSummary-Unnamed_11
Genes (28): NRAS, FLT3, STAT3, ETV6, DNMT3A, CSF3R, NPM1, CALR, WT1, KRAS, KIT, GATA2, TET2, SF3B1, MYC, EZH2, RUNX1, TMEM117, ASXL1, JAK2, IDH1, PTPN11, ZRSR2, TP53, IDH2, SETBP1, MPL, CBL
